Gene lists read by software from the paper's tables and supplementary files (Rummagene). Names were converted to human gene symbols, whatever the organism studied; row order is not kept.

Genes (44): BTG2 LMNB1 PTMA ARPP21 ID2 CD44 TPST2 FGL2 ITM2B EMB CAPG BATF SOX4 GNG2 CD4 S100A10 HMGB1 ZNRF1 STMN1 F2R CCR9 LCK IL7R HMGB2 PXDC1 TCF7 RORA VIM FAS CXCR4 S100A11 CRIP1 ADA IL2RB ITGAL MAF MARCKSL1 BCL2L1 LGALS1 RGCC SH2D1A TUBA1A ACTN1 S100A4
Column: ACEL-20-e13477-s001.xlsx-gdTC_Marker_othologs-gene
Caption: correlation in a shared subset of genes encompassing S100A4/10/11, RORA, IL7R, and CD44 (Table **S2**)  Table S2  Click here for additional data file

Genes (1744): CXCR3 SENP6 CXCR6 WDFY4 DNAJC9 RPS27L PKM ENTPD1 THOC2 SELENOK GNG12 INCENP SNN PSMB4 ENO3 CLIC1 GFI1 KLF3 SDC3 ID3 SP140 CDKN2D DGKA LCP1 RBM3 ETS2 TBL1X RTN3 VASP AURKA ZEB1 VAMP8 NUCB1 ELK4 BUB1 IL6R RAD51AP1 JAML S100A10 FGR ANP32B TFDP1 CENPW PNP HMGN2 CALM2 PRIM1 BLNK NIBAN1 SMOX ZBTB7B ELF1 PLK4 MRPL51 CHSY1 IGF1R SMIM14 PDIA3 FAM111A CHFR H2AC15 CR2 HES1 BCL2L1 CD19 GNAS CIP2A VDAC1 PSMD3 JUND YIPF4 DNTT MACF1 S1PR1 MYL10 KCNK1 ARL6IP1 PRSS57 ATP1A1 CEP97 SSNA1 DNMT1 BRD7 RPL11 THY1 SPO11 ELOC TPX2 SRSF2 LYL1 NFKB1 MARCHF1 REXO2 TUBA4A TSPAN32 DOK3 TSC22D1 IFITM3 SSRP1 FRAT2 ACVRL1 IL2RA TNIK CD247 FLT3 RASSF4 IRF1 TNFRSF25 AFF1 CD300A NEK6 TMEM14C AKR1A1 NFAM1 ATP11B RRM1 SPI1 RUNX2 CITED4 SEC62 AQP11 TES CBFA2T3 UCP2 NEDD4 RPL18A GTF2IRD1 P2RY13 H2AC20 SLTM TNFRSF18 MT-ND5 KLK1 TPST2 UBE2H ABHD17B FGL2 UBN1 RPS20 SF3B5 COX8A CD9 VARS1 MPEG1 GIMAP1 CALM3 ASPM LAPTM4A MXD3 PRDX6 SERF2 PUF60 IFITM10 KBTBD11 UBALD2 CHD4 OGA KREMEN1 NEBL DCTPP1 ARL4D TXNL1 DTYMK SH3BGRL3 TMEM154 PLEKHA7 RBBP7 H4C4 RAB2A KLF2 IL10RB TCF19 SKA1 DROSHA CD8B PFDN1 IL2RB ALDOA GNG2 NUCB2 SPIB EIF3I H3C3 SEMA4B ACTR10 RPS18 CSF2RB ITGAL BNIP3L E2F8 SON STK17B CIITA U2AF1 HMGN5 DUSP10 H1-5 PCNA SELENOW RFLNB TARDBP BCAT2 VEZF1 GALNT6 GSTO1 RASA4 USP3 PHF3 TLE4 TPT1 SMPDL3A RBMX CIB1 PLAC8 ATP5MF ACIN1 YWHAE P2RY14 SRRM2 MMP25 RPS26 CYTIP MPP1 CCT6A DNAI4 IL17RE CCNB2 RPS23 PIP4K2A ACTB ITGB7 DHFR FASLG SEPTIN11 TUBA1C TSPAN31 RPL37 ITM2B CENPA FTH1 STMN1 RIOX2 RBBP4 DENND4A HCST RAPGEF3 CARMIL1 CRMP1 SCIMP IDI1 MVB12A MACROH2A1 TXK SMC1A SH3BGRL PTPN7 STK38 NR1D1 H2AZ2 PSAP RGS2 NDUFS4 TIA1 PTPRC GAPDH ZMIZ2 KRT83 MAPKAPK2 RPS10 PLCG2 DENND5B ZEB2 IDH2 SKA2 NCK2 CREG1 GNS DDX17 PDK1 ACTG1 NPC2 ARHGAP17 LPAR6 CTSW PSEN2 LITAF TSC22D4 NDFIP1 WDR33 LGALS3 RPS14 CENPF EIF4A1 S100A4 HEXB IL2RG IGFBP4 S100A13 RORA TCOF1 GSTP1 CRIP1 PPFIA4 FIGNL1 SCD RAPGEF6 NTRK3 ITK ARHGEF6 FCGR2B PIK3AP1 CHRNA9 TNFSF14 USP18 ST13 RSU1 ABI3 CMTM7 CTCF LSP1 SLC16A5 LGALS3BP ALDH2 SRSF6 BIRC5 IDE RETREG1 DDX5 BIN1 SSBP2 PTPRE SLC41A3 ITPR2 RICTOR TCP1 CPE RPA3 PACSIN1 ETFB LDLRAD4 CNOT2 RPS28 PTPN18 CSNK1A1 ADD3 MKI67 CD4 ARF5 COX5A POU2AF1 HMGN1 CCDC18 DBI BCL11B SLAMF6 CYCS STRBP TAGLN2 CDCA8 ABLIM1 KCTD12 MCUB TLE5 CCND2 RPS21 LAMP2 IFIT1 ANKRD44 ATP1B3 KIF22 CFL1 ATP6AP2 WASF2 SMARCE1 PCMTD1 NR4A1 IKZF2 CST3 H3-3A SNRNP70 TM6SF1 MT-ATP6 CBL RMND5A AVPI1 CERK CCR7 HP1BP3 APOE NSMCE1 PPIB EXOSC8 HIVEP2 UNC93B1 RRM2 TRPC4AP TCEAL3 CCR6 HES6 PNISR SLAMF9 CD3D ADGRE5 CD27 PRKCB RBM38 LEPROTL1 H2BC14 CORO1A AHR ARHGEF1 PIP4P1 ITGA1 RPLP0 RAD21 SLC15A3 CD2 EPRS1 TXNDC5 RACGAP1 SRGN PAIP2 SLCO3A1 RPL34 CCR9 TUT4 SAMD3 ANXA2 BACH1 TMEM223 RDM1 ACTN1 RAG2 MSI2 RPL30 MCL1 PLAAT3 MPRIP RFC3 TBX21 CD37 GPBP1 PTPN6 SLC49A4 TBXA2R OGFRL1 ARGLU1 PDE7A NT5DC2 MYC ROGDI RPGRIP1 RHOA MBTD1 H3C7 TOP2A PTPRCAP LY6E PIK3CD SDCBP KRTCAP2 ARAP2 CDK4 CYBB FAM78A LFNG REL H1-2 SOAT1 CMC2 B4GALNT1 ATOX1 CNN3 BLVRB PIM1 NDUFS5 MYL12A CEBPD SNU13 RPL10A EVA1B KIF15 CD226 PARP1 HCK IER5 PA2G4 CHD3 SPC25 FUS RPSA ORAI3 SLC9A9 STYK1 NSG2 KIF4A TENT5A MYD88 ATP1B1 UBE2E3 IMPDH2 TCF7L2 ATP5MK SHCBP1 UBE2I IFT80 SNRPE CDK6 HDGF DUT RPL22 TGFB1 WAPL HAAO FUBP1 RPL21 EVL UHRF1 PSMB6 CD79B NCOR1 KLK8 JPT1 JUNB RPL36A ANO6 CD53 RNASEH2C KHDRBS1 CD47 EIF5A BIK KANSL1L CHD1 IFNAR2 TAP2 PML ARID5B NCOA7 CENPP ARL5C NAP1L1 CDKN2C HOPX PAFAH1B3 RABAC1 FKBP5 YY1 THEM6 CD38 PLBD1 CKS1B CTSC CYB561A3 FCRLA CCNE2 YTHDC1 PI4K2A GGA2 PHF2 RPL19 EBF1 ICOS RPL7 CTSA B3GNT8 MSRB1 NSD2 TIMM13 TNFRSF9 CD48 HDAC7 SAMSN1 PPP3CA DEK RABGAP1L SRP14 NONO TNFRSF4 PRDX5 SFPQ MEF2A FBXO5 RPL9 TOP1 SYNE1 FOXN3 ANXA6 CSNK1E LAG3 EID1 CCDC88A GADD45GIP1 HEXA LAIR1 BTG2 RPL3 NHP2 E2F2 TUBB2B CDC20 ATP5PB MAP4K4 CENPM PSME2 LMNB1 TRAF3IP3 STX7 RPL41 RPS15 GABARAPL2 F13A1 INPP4B GPR18 WDR76 CELF2 RASAL3 YBX1 SCAMP2 STK24 CENPK KIF20B RBM39 SOX13 H2BC4 EEF1B2 ATP13A3 PPT1 CARD19 SUSD2 CD3G NUDCD2 RPS8 HSPA4L DOK2 TESPA1 SUMO2 MYCBP2 NCF1 NPM1 CNOT8 ARHGAP45 LTA4H DGCR6 ATL2 CEBPB SH2D2A RACK1 RPS12 TMEM258 GMFG DAP TUBB ABHD8 IFNGR2 RPL15 ETNK1 NR4A3 ITGB2 GPX1 CD28 RPS13 TTC3 LYN PRELID2 ATP13A2 COLGALT1 MXD4 UBE2T MAD2L1 CDK17 SIVA1 HIBADH RBM25 ZAP70 GBP4 TCF12 LTB4R RPL31 PBK H3C6 PSMD7 NCOR2 ZNF292 APOBEC1 COX7C SIN3B GNA15 SESN3 GNL3 PPP2CA ACTN2 IL16 PTCRA RHOH CENPX LY86 CD33 RGS3 DHRS3 MAP4 STAB2 RARG TOMM7 TMEM64 RPL18 GALNT1 TAPBP EPCAM ACTR3 H1-3 CKS2 ACOT9 SLBP PSMD8 KNL1 TRIM59 CD86 FKBP2 BTK DEPDC1 CTNNA1 BCL2L11 LYST AHNAK EZR TMSB10 GRAP NUCLEOLIN SORL1 EIF1AX RPS6 LCK CHMP1B NUCKS1 TALDO1 TOP2B AP3S1 SAMD9L LRP8 GLO1 SKAP2 ERO1A CSK CCND3 CHD7 DTX1 CBX5 MIS18BP1 DYNLT5 PCLAF NCF4 H2AX ZBP1 ICAM2 KMT2A CHAD CTSO IL23R USP7 TEDC1 CTSD LAMTOR4 PLTP ERP29 ITGA4 NRIP1 SLAMF1 PAX5 SAMD1 BUB1B CAPG DEF6 TIPE2 VSIR SATB1 NPTN GLCCI1 ECI2 HNRNPA2B1 CCNB1 TNFRSF13C TNS4 LMO4 NHERF1 CHCHD10 DUSP11 SIRPA KHK CDCA3 LGMN H2BC15 PAFAH1B1 CD69 TMEM131 SLC35H1 TRA2B SEPTIN1 PLAUR ELOB MTA3 GADD45B RILPL2 PLD4 C12orf57 FABP5 P2RY10 CKAP5 IRGM SIT1 CDKN1B LIPA FYN ANP32E IRF5 UBA52 HNRNPA0 KLRD1 HHEX PTPRS SAT1 PRRC2C CAMK2D EEIG1 MT-ND2 CANX LMO2 XCL1 RNH1 KLF7 PRKAR1A NCAPD3 TDRD5 DNAH8 XBP1 PNRC1 PYCARD ZBTB1 PDLIM1 NEIL3 PRDX2 H2AC25 STAT5B CHL1 RND3 CISD2 P2RX1 STX6 COMT CD164 H2AC4 ARHGDIB DCK NABP1 TMEM123 S100A11 DDX46 SEC61B PAN3 FCRL5 TMEM176A SH2D1A BRI3 YBX3 ARL6IP5 TRAT1 CAMP IFITM2 CYTH4 ATP6V1G1 PLEKHM3 KDM2B HSPE1 DDX39B ATP6V0B RASA3 CD44 TEP1 PDE5A TCEAL9 SYF2 MAP1LC3B RIN3 UQCR11 NCAPG2 NPM3 CIT CSF2RA ACAA2 SELPLG MIF XRCC6 NPL SMG1 TUBA1A PPP1CB SLA BST2 DNAJC3 RB1CC1 PSIP1 STAP1 MT-ND1 UHRF2 KCNJ8 DDAH2 FAU TECPR1 SMIM5 DYNLL1 CSRP1 H2BC18 CSPP1 TKT TMEM176B KIF2C CYB5A DTNBP1 APRT UBE2D3 MPLKIP CDCA7 NDUFS7 LDHB LMAN2L JAK1 RBX1 NCAPG ATP5MC1 RRP1 AIF1 ST3GAL6 SDC1 PIK3R1 PLEKHO1 PODNL1 ACYP1 RP2 PRCP MCM7 OSBPL8 VPREB3 PLXND1 CASP1 RASGRP1 PSME1 EFHD2 S100A8 CD82 RELL1 LIG4 LSM4 NCAPD2 RTP4 N4BP2 BANK1 ODC1 TEC HSP90B1 GZMA LARS2 HSP90AA1 NFYB RRBP1 LRRC17 HIVEP3 H2BC6 TYMS SEPTIN6 FYB1 IKZF1 CD52 SLPI FEN1 GIMAP7 TRIB1 PIGX IER3IP1 ZBTB20 RPS2 CCM2 RPL27 TNRC6B NRGN DBNL KDM5B AGTRAP SWAP70 H3C11 SMAD7 PPP2R5C ENDOU MS4A1 MGST2 H3-3B DOCK10 PEBP1 CCR5 H4C9 PRKCQ DESI1 TUBE1 CFP TUBB4B RUNX3 SKP1 SRSF7 KPNA2 CKAP2L RPLP1 HSPD1 IFI30 NAPSA RASGRP2 CDV3 RPL35 MCM6 OAZ1 CCND1 AURKB DNAJC7 HACL2 EPHX1 FRG1 IL21R MBNL2 CHN2 RASGRP3 LAPTM5 SLAMF7 MAD1L1 PTGES3 PID1 FFAR2 UBASH3B PTPN22 SH3BP5 CDKN1A RPS24 SMARCD2 CDKN3 MEF2C BPTF ARHGAP5 RFC4 UBE2C CDH5 CD160 LIMS1 CD300C CDK2AP1 STAT1 CST7 NOP58 CDC45 CENPE RELB ATXN10 CLEC12A UCK2 SPCS3 TPM4 HJURP PXDC1 KIN CD40 RPL4 DUSP5 GRK3 RPS16 CD55 EPB41 HNRNPD RAD51 ASAH1 RCSD1 STK4 NFIC PHGDH AGFG2 RPS29 BAZ1A TIPIN TUBB2A CCL5 CTSZ RPL27A TACC3 CD5 NAB2 SCIN UNC119 PGLYRP1 TK1 IRF8 PLP2 F2R NFKBID DDX54 EEF1A1 CD40LG KIF20A HNRNPA3 APEX1 ENO1 SNRPG RPS7 EEF1D TBC1D10C SEMA4A TCF4 NR1I3 UBB NKG7 SLA2 RPL38 CD72 HIRIP3 NT5C MYB RAP1A KIF18A SHISA5 PKIG SELENOS CD200 CCR2 SP100 NME1 VPS13C EMB AKAP13 PRKCD PTMS RNASE6 HSPA8 KDM6B PBRM1 CCDC34 PPM1H SERINC3 FILIP1L CORO2B SCPEP1 CKAP2 S100A9 RALY HNRNPK NR1I4 SF3B1 ANXA5 MRPL12 TMEM86A IMPDH1 LEF1 BCL6 RPL8 TRAF1 PLEK LRRC42 GMNN HS3ST1 FOXO1 SPTSSA ZBTB16 RPL13 FGD2 NUSAP1 TMPO HSPA5 LRRN2 SSR1 RPL29 CD163L1 YWHAH CD81 IL1R1 CERS4 EZH2 KIF1B TXN UBASH3A MYL6 FAM241A BATF SYK HINT1 ROCK1 RPLP2 BACH2 H1-4 TESC RPS27A KIF5B MCM3 TNFRSF13B ALOX5AP RPS27 PDIA6 OSBPL3 GAPT GZMB DNAJA1 PDHA1 SNX5 GSE1 FOXP1 LBR BLK MAZ BOLA2 ARPC1B RGCC SLC25A5 PDCD1 TAGAP H2AZ1 FBXL12 IKZF3 SPINT2 CYBA ID2 HSP90AB1 TXNIP ADAM19 EIF4E3 MCM5 CLNK EVI2A EGLN1 IFT25 ING1 SLC29A3 SNRPD1 NDC80 NFATC3 PKP3 PCBP1 PTMA LIFR OSTF1 C1GALT1 RORC SDF2L1 NFKBIA MCUR1 CALM1 RAMP1 POLD4 PIMREG RGS14 RAG1 ATP2B1 PDRG1 PRMT1 IRF7 SERBP1 LGALS1 SNX2 UPF3B MSN RAN PAQR5 NUF2 LEFTY1 HM13 H4C8 FAM174A AQP3 TDRD9 ADCY7 LAT SEM1 ST6GALNAC3 KIFC1 RPS25 SKIL KMT5A PGLS NAV2 SMCO4 PHF5A KLRK1 ARPP21 PLK1 FCGRT CENPL ABCC5 BTG1 SEC11C XAF1 HPF1 SET PPP1R16B TIMP2 FCER1G SAMHD1 PDCD4 SEPTIN7 LIMD2 RBPMS H2BC11 LPCAT4 DAP3 CORO2A KIF11 LTB ATP5MC3 MYADM SGO1 LY6S TNRC6C PRR13 TLK1 TMEM147 SLC75A1 CRLF2 CNOT6 TMEM108 SELENOH HDAC1 MYO5A XRN1 RGS18 WDR12 NRM BRI3BP MR1 LPGAT1 LZTFL1 TPM3 MANF TOX FADS3 RPL10 H2AC18 KIF23 RGS1 CTSS GATA3 ATP8B4 ATRX PNN MAF H1-1 PTPN1 LDLR CLEC2D FAS IRF9 OGT RPL32 ECH1 SLC38A2 CD83 IER2 IFNGR1 UPB1 ANKRD11 GTF2H4 IRF2BP2 IL18R1 CNP RPL23 EIF4G2 RNF167 LY6D CD84 B3GNT5 ADGRG1 CD79A H2AC8 RNF130 EMG1 RPL13A ZYX ASS1 RBM4B CTSH KNSTRN HMGB3 PKIB CD180 TCF25 LAP3 GTF2I HNRNPF TSPAN13 PTOV1 FCHSD2 CHIC2 RPL5 GUSB BEX3 PRP4K PXK MYO1F CKB PIK3IP1 GIMAP6 PFN1 RPL35A JUN ASF1B ESYT1 GDI2 BANF1 ESCO2 GIMAP4 CDK2AP2 SLC7A11 DLGAP5 ARL4C CTSB CLINT1 USPL1 H2AJ ARHGAP4 LSM8 TRIM7 RPL6 HSDL1 PPP1R14B RNF145 ITPKB SOX4 RINL VAMP1 GSK3B SMARCA4 PPIA NOTCH3 FLNA FXYD5 NFATC1 FMNL2 COX6A2 NCF2 ECT2 HMGB2 COX6C GRAP2 SRPK1 HPSE SKAP1 SACK1A LAT2 CCR10 GLRX5 CTSL GSN PGS1 BLOC1S2 UBE2B FKBP3 MARCKSL1 FCMR COTL1 RPS5 ORC6 CNN2 LSM2 H2BC3 SLFN5 IL18RAP RCBTB2 SARAF HFE ZFP36L1 ITGAE DUSP2 PTPRA RPL36 PRC1 CLSPN RNF157 EMP3 CD22 ATP5PD CCNA2 FKBP1A GPSM3 PAM16 RPL12 HSD11B1 RGS10 RIPOR2 MIER1 SLC25A3 EEF2K TMSB4X YPEL3 RPL17 OTULINL PMEPA1 CD74 LDHA CD6 HPRT1 THOC7 BTLA RPL14 RPS19 ARID2 HELZ SYNGR2 TMED3 POU2F2 REEP5 GFRA1 UBXN4 MTF2 SNRPF RPL37A FGFR1OP2 COX7A2 TSPO FAM162A PHB2 CAPZB TAPT1 ATP5IF1 GRN MBD2 TPD52 HNRNPA1 IFI27 VIM BCL2 SMC4 SRSF5 UTRN NFKB2 IL7R CD7 RNASEH2B ERH TIMM23 THEMIS2 GPR65 GLTP BCLAF1 BIN2 EIF1B KCNN4 PSMB9 TBC1D8 CKAP4 THEMIS RPL24 UBE2M PSMD4 STX16 METAP2 NOTCH1 CD3E EGR1 BST1 PLGRKT PELI1 BASP1 CSTB PSMA6 CD96 SSR4 TMEM256 ITM2A EEF1G TEX2 NDUFA8 ITGAX NASP RPL26 PDIA4 SOCS1 ALYREF CLEC10A GIMAP5 NDUFA3 CYFIP1 IRAG2 EDEM1 BUD31 CDK1 STING1 SCD5 BCL7C CCNG2 CBX1 RPS6KA1 B2M DBF4 IL27RA TMEM243 TNNI2 SENP7 CLK3 MYO1E H3C2 NRP1 HDAC4 SMC6 IFI35 GABARAP PFDN5 DMAC1 MYL12B MNS1 MRPL20 SYTL1 RPS15A RPL39 MCTP2 ST8SIA4 RPS3 MARCKS ORAI1 SRSF3 PPM1M PON2 RPL22L1 PRRT1 LCP2 SPC24 BMP2K EIF3A ACP5 RPS4X CUX1 NIPBL GTF2A2 GNGT2 SMC2 TMEM121 FRMD4A CALR LSM3 TOMM5 NPC1 RPL23A DGKE CXCR4 KMO LIG1 TYROBP ZNRF1 S100A6 DGKD KYNU BCL11A LAMP1 JAKMIP1 KLF13 SEPTIN9 FES ARHGAP11A HNRNPLL PRKD2 MRPL28 KLRC2 RANBP1 C1QBP SERP1 CD24 SH3KBP1 DDX39A TMEM242 PTEN CCDC50 HELLS TRA2A BSG PARP14 SELENOP CD68 LST1 UGCG ETS1 NAXD DYNC1I2 SSBP3 BUB3 ISG15 RALGPS2 GPR183 HNRNPU CD8A LSM6 CCT7 ZFP36L2 SELL CAMK4 EDEM2 LAX1 ANAPC5 HMGB1 HERPUD1 NCAPH SNX18 H2AC6 CLK1 RNF13 RUNX1 DNAJC15 TMEM50A H4C3 CCNF TCF7 LY6G5B SDC4 EPSTI1 HPCAL1 HMMR SYNJ2BP ADA MTSS1 TGFBR2 ATP5F1B DIAPH3 ATAD2 TUBA1B HVCN1 ATP2A1 CBX3 RSRP1 KLHL24 PGLYRP2 ABI3BP ACP1 ZFP36 MRPL58 NSA2 HNRNPAB TIFAB LSM5 IZUMO1R USP1 NET1 PRPS2 GM2A BZW2 PATZ1 ATP6V0C GOT1
Column: ACEL-20-e13477-s003.xlsx-Markers_Mouse_Thy-gene
Caption: and mice both featured similar sized lymphocytes and largely absent myeloid cell fractions (Figure **S2**)  Table S1  Click here for additional data file

Genes (1587): CCND2 ARRDC4 LPXN TNFRSF4 RAB32 RPS28 RPL6 FBLN1 PSMB9 H2AC7 TM6SF1 CCL23 RPS14 POLE4 LY86 CENPV MGAT5 RELB IRF1 CD40 FGL2 PLP2 RASGRP2 RGS10 HMGN2 RAB22A VAMP8 PLEKHO1 BGLAP SUMO2 RAB11A NR4A1 OAZ1 MAF GPR141 SNRPB2 JMJD7-PLA2G4B NPB MRPS14 HES1 ZP2 ERG PIM2 RPS27A LCN2 TAPBPL LYAR MED30 MAP1LC3A DHRS3 MAPK1IP1L RPL7 PRF1 CCNA2 PKN1 GAPDH RETREG1 BTG3 PSD3 DYNLRB1 BIN2 LCP1 CALM2 ZFC3H1 TIMM10 STAP1 TM9SF2 HAUS1 UBE2B VPS37B BUB3 CD82 RRAD DNAJB9 IL13RA1 SLPI SLC29A1 RPS19 RPL30 TAP1 SPC24 NFKBIA TUBA1A RPL8 LSM3 HLA-DPB1 ASF1B LAT2 AHI1 TMED2 GK NDUFA7 SOCS2 LOC728392 COX8A RAG1 ATG14 EIF4A2 JAK2 HMGB1 NOP58 UQCR11 NDUFA3 GSTM3 LGALS3BP PSAP ITGB1 RIBC2 DHDDS COPE LRG1 LY96 GPR183 CDC42EP1 RSL1D1 PM20D1 SLAMF6 ATP6V0A4 RRM2 ZAP70 TRAPPC5 MYC SNRPC SH3BGR RPL37A CLEC12A COX6A2 PPP1R2 HNRNPK ANXA5 GNB2 ATP5PD TIMM13 EPS15L1 UCHL1 MRPL35 UTRN KIF2A SEC14L2 SUCLG1 IQCB1 USP1 MAFG EFHD2 NDUFA8 RGS14 KPNA2 TMA7 SIAH2 TYROBP PPP1CB IL27RA WNK1 GPR162 PRKCD PSMB1 SEC61B ADAP1 HSPA8 RPL19 PNKD EIF3F UBB APLP2 NHP2 JAK3 EIF2S2 MEGF9 MORF4L1 ABTB1 H2BC15 EIF3G H2BC18 HHEX CRLF3 ARPC3 SKAP2 CMTM3 NDUFA12 CAPZA2 ZBED6 CR2 POU2AF1 COTL1 OAS1 PSMA2 METRN ARL11 GMIP TTC14 TBC1D10C ITGB2 PARK7 GMNN TRIP13 ZWINT IRF7 ST3GAL5 CXCL8 ACTR10 SPAG7 NT5C2 EPHX1 UBL5 SMIM7 MRPL57 PCNA GPR65 B3GNT5 COX5A ROPN1L ABCA5 TMEM220 BRI3 FTL H3C7 RNF7 ABHD17B RNF125 CCDC22 CHMP4B YBX1 CDCA3 FHIT BAX CD44 CETN2 SNRPG FBXO5 PTCRA AIRE LCK ZBTB38 PDIA4 RAB13 TVP23A RPS6 ZNRF1 RGS19 DDX6 UBE2E2 CENPF ATM NPTX1 ICOSLG MCM6 DDX21 NACA GPX7 PLXNC1 SQOR TIFA CALR JCHAIN OBI1 H1-10 CYB5A P2RY13 SPCS3 NKG7 MCM4 AIF1 CMPK2 CYBB IMP3 NEK2 SELENOK F2R RPS15 NDUFA5 AP1S2 HSPD1 HMOX1 RRS1 EXOSC5 COPZ2 DNMT1 GCHFR NUCLEOLIN CALM3 NAP1L1 TGFBI EIF5A COX7A2 HIRIP3 PRRC2C LAPTM4B CLEC5A SKAP1 CEP350 MACO1 DAP BMP2K MRPS18B BLNK VPREB3 DCSTAMP SMC3 GYPC MSRB1 PLA2G2D ATP5MC1 LST1 TSPAN13 CWC15 GLRX NDUFB3 SSR3 LAMP3 FCHO1 RPL39 AKIRIN1 AKR1B1 RALGPS2 TSPO ARID4B DUSP2 ELMOD3 JUNB ATP5MC2 PRPS2 RPL4 PSMB6 ATP6AP2 RPS27 TPST2 ATP5PO THOC7 H4C12 CKS1B FKBP2 CD40LG NUP37 TFDP2 SF1 YPEL3 RPL17 SUB1 UQCRB C1QA G3BP1 FILIP1L NDUFA1 DRAP1 SNAP23 MMP8 G6PD GZMA MRPS21 CD300LF IL2RB LSM6 PSME1 SMC1A TRAM1 CD83 RAB15 DUSP14 RNASE6 RAN LSM7 RHOG CD37 TUBA1B CCPG1 PTMS CDIP1 ATP5ME STX7 ERLEC1 H1-4 PSMB3 SFPQ PRKAR2B SSR1 SCAND1 RPL14 PUM3 RBM17 DAD1 LMO4 ATRAID SIKE1 CISD2 SPCS2 CCR5 CCND1 GFPT1 PSMA4 PGRMC2 LGALS1 PRPF31 ERGIC3 BRK1 CDKN2D GBP1 EZH2 ARPC5 NOP56 LSM2 YTHDC1 FCRLA GIMAP5 UBE2M VDAC1 NFKB2 RAC2 FSCN1 RTP4 CD34 GBP7 ORAI1 AKR1A1 GLIPR1 TUBG1 LIMA1 SMS ASPM CBX3 OAF SAP30 MX1 KIAA0040 HLA-DRB1 CDT1 SLC11A1 LYZ OST4 DNAJC3 CSNK2B SEMA4D ISG20 SGO1 HMGN1 KCTD11 SRSF7 SNRPD1 RPL26 HNRNPA3 HNRNPAB COX17 GPSM2 ANAPC13 MMP25 UBE2F CNBP ARMCX3 UQCRQ SESN3 NADK MFSD8 GNG2 KIF4A ISCU MAGOHB MED10 EEFSEC RAB9A CCT7 CENPK RALA HLA-DMB SDCBP APEX1 LAMTOR2 RACK1 CD99 ATP5PB COX7C GABARAP NDUFS4 PADI4 RHEB SAMD15 XPC PPIB PTMA HES6 MCM5 HLA-DRA STARD3NL HMGB3 AURKB HMCES ATAD2 MILR1 HSPE1 PDCD4 TRIB1 SLC25A6 SNX2 CREM BLVRB KMT2C EEF1G LRPAP1 RNASET2 PDIA3 CLN3 EIF3K SERBP1 CLSPN MGAT2 TMSB4X H3-3A CDC20 N4BP3 CSTA C3 KDM5B CASP1 SAT1 ABHD14A MNS1 ODC1 EEF1AKMT1 H2AC25 EIF3I NIBAN1 TOMM6 HNRNPA1 MLLT3 LY6E HAX1 RPL22L1 CCR7 DUSP5 GSTP1 PPA1 QPCT HLA-A PLA2G10 RPL35A MANF ZNF593 RPIA ZFP36 LITAF TPM4 R3HDM4 NUDCD2 NDUFS6 RPS4X H1-5 PXDC1 CMTM7 SRGN GABARAPL2 IL2RG TMEM154 LBR RPS3A PPID SMDT1 SLIRP DSTN PBDC1 MRPS26 REL MRPL51 ZNF106 COMMD6 SARNP BTG2 ITPR2 HELLS TRIM59 EIF3H ASXL2 SREK1IP1 ENTPD1 RCAN3 PRDX1 RESF1 CCNB2 OSTF1 ZNF438 HMGB2 ATF4 ARL6IP1 NOP14 IGSF6 TMEM135 BTF3 MAP3K1 H4C9 HPF1 GGTLC2 SORD GADD45G YWHAH MED11 SOCS1 VCAN CYBRD1 CHCHD10 FRRS1 DDAH1 ACAT1 POLR2K ADAM19 CD69 PNN RPL36AL SSR4 RORA GMFG TSPAN3 FAU EID1 SLC25A5 GSPT2 NHERF1 CD3E CEP55 RPL37 DDX24 CDKN3 RPLP1 PPP2R3B ATP6V0B NOP53 TMED10 EEF2 SAR1B ATRX ALG12 ZFAND6 HSD17B1 RTL6 SNX6 GATA3 EPCAM OSTM1 MRPS28 ZBTB16 EMB FTH1 PSMA7 PRELID3B PLCG2 LSR NDC80 CFAP20 RPS25 TMPO MRPS33 TNFAIP2 DLGAP5 CWC27 WASHC4 MIF GAR1 POMP PPP1R14B RABAC1 CHCHD1 ETV3 SDHB FUT8 DPM1 HNRNPF H3C4 HACD3 CD79A SPINK2 MKI67 RPL32 DDIT4 CPD UMAD1 IL1R2 NRP2 IFITM3 SDHAF4 PTGES3 NCAPG HERC2 UNC45A MPHOSPH8 TBCA RPL23 PRDM1 ATP6V1G1 DPEP3 TMX4 PPP1R14A RPL13A CDKN1A NUSAP1 TSC22D4 S100A11 S100A4 PRORP NUDT8 H3C14 TMEM64 RANBP1 MIS18BP1 GTPBP4 RPL29 PSMA6 KCNIP3 NCF4 FKBP11 MRPL50 RPS17 TNFRSF17 RPL18 EMC6 NFE2 CYBA PFN1 SAMHD1 MDH1 MIS18A CAMTA1 CCT2 SAP18 RFC4 CTSC NUTF2 ARHGAP11A DNAJC15 CAPG MCM7 TRA2B ESF1 POLR2L F13A1 LILRA6 UQCR10 TNFRSF13C DDX10 ST13 KIF18A HMGA2 IRF2 DTWD1 CD4 NDUFC1 JUND WASHC1 FRG1 COX5B RGS16 RPS29 CAMK2N1 CSRP1 PLTP GTF2A2 RPL35 DDX39A PLBD1 COX6C ZNF296 TARP CDC42EP3 PFDN5 CCNE2 SNRPF CD53 DCTN3 MTMR4 ASF1A KLF13 LRP1 SAMD1 S100A9 PFN4 DUSP1 CCDC152 RPS18 HLA-DPA1 EEF1A1 GLRX5 PNRC2 PTTG1 ASPSCR1 HNRNPA0 MSRB2 LAPTM5 CTSA SLC25A3 TMEM59L DYNLL1 NOL7 PHACTR1 MYL12B CD2 MTR MAD2L1 NUDCD3 RBX1 PYCARD TNFAIP3 CD79B ARID5B KAT6B RPL28 STK36 BATF REEP5 DPM2 HMMR MAN1C1 CHID1 HIRA SDC4 NAPSA GBP5 CNPY2 GSTM2 TMED3 OCIAD2 SERP1 EIF1 TMSB10 PPDPF RPL24 POLE3 TANK SYNGR1 GM2A SDR9C7 ALOX5AP RPS24 ZDHHC18 GFI1 MRPL11 BEND5 MRPS17 FNDC4 PET100 PLK1 NME1-NME2 LMNB1 TBC1D7 CTBS PTPRC SRPRB TNFRSF1A RPS5 RPL11 SRSF3 NEDD8 SLC16A3 CSTB RUSC1 VDAC2 FPR1 CLEC4D MSRA BCL2L1 RPS9 HSPA13 CFL1 NRN1 TXNIP C1QC PLEK BLOC1S6 KIF20A RAP2B MRPS9 ZBTB1 TSPAN2 NDUFAF3 HOGA1 ACTN1 MICOS10 TAOK1 SRSF10 C1QBP ARHGAP45 DUSP22 P4HB HVCN1 GIMAP7 CRYL1 QSOX1 APOE CHAC2 RPL10 ARGLU1 SAE1 CNOT12 NDUFA6 COA3 RRP15 LAT PSMB7 IFI30 IFI27 IL2RA RSL24D1 BOLA3 ATG4C PHPT1 MAGT1 SNRPA UBE2J1 CD5 TRIM27 FABP5 MXD1 EIF3M FCER1G ITM2B MIIP RABEP2 HYPK XKR5 ARPC5L TENT5C AP1S3 NAGA SEPTIN9 BID SEC11C CHEK1 CD9 SERPINB1 KLF2 ABRACL EIF3E KLF6 SUMO1 S100A8 XCL2 TMEM258 HNRNPA2B1 RPS23 MPC1 PLD6 CD274 MYL10 IL7R MRPL20 FOS IER5 CETN3 CBR1 TOMM22 RPS20 SH3BGRL3 MGMT CAPSL H1-1 SPPL2A OSTC HLA-DQA1 BIRC5 PIGK SNU13 MPC2 UBE2D2 RAP1A MGST1 PSMD6 H2AC21 CD24 AHSG PCBP1 CTSS B3GALT6 APBB1IP LAG3 DAPL1 H1-3 POC1A AHCY CD22 HEXA H2AZ1 GLB1 ATP5F1B USO1 ITM2C WDR83OS BTG1 LASP1 HLX ST6GAL1 DYNLT2B RPL9 TMEM98 ATP6V1B2 TMBIM4 PFDN2 PLEC ERH RNF19A ATP6V0C PRDX6 RPN1 DNAJB11 FANCD2 DHRS9 CCDC50 ATP5F1D NOP10 UQCC2 HNRNPH1 YWHAQ NFKBIE PLA2G7 S100A13 RGS2 ID2 ATP5MG TMT1A ADORA3 ZNF706 ZCCHC2 NPM3 CD48 SH2D1A ARHGAP22 PHF5A GLOD5 UBE2C PTAFR TMBIM6 PPA2 CFD COX7B GPX1 SIGLEC11 COXFA4 MFGE8 CHKA S100A10 CD8B ADA EEF1B2 RPL10A ADAMTSL2 ACOD1 RNF130 RTN3 SELENOW CD86 TUBB4B DNAJC9 NPDC1 PPP1CC RPL34 MYL6 EAF2 TRIO ANP32B ANKRD12 COMMD8 FETUB RPL41 GIMAP8 CXCR2 PRR13 CISH TNFRSF1B BIRC3 PSMB5 H3C3 CCNI DNAJC8 TALDO1 CSF3R GTF2IRD1 CEP70 CEBPZ H2BC21 APOL3 GINM1 SELENOM MYO1G RUBCNL HNRNPR CYTIP COX6B1 DUSP6 HP ANXA2 BANK1 RETN NDUFB2 NADSYN1 HIGD1A GADD45B EMC3 TOX RPL36 SPI1 QPCTL RBM3 ATP5MF ITGAM TNF F11R RPS16 CNFN VIM JAML ULK4 TPT1 RPL7L1 CCL14 DDOST NPC2 CDK4 ENO1 ID3 IGF2R SLC35B2 IMMP2L ATOX1 BAZ1A CCR9 TBC1D4 CD6 MS4A1 PGK1 DNASE2 NDUFA2 PYGM GCNT1 RPL38 GNG3 NDUFC2 ANTXR2 DDAH2 ATP6V0D1 HINT2 MRPL34 AKIRIN2 MS4A2 ITGAL HCLS1 LAMB1 ITGB7 CST6 RACGAP1 CCDC85B BTBD9 RPLP2 EIF4A1 SSB PDLIM2 MARCKSL1 CPNE3 ROMO1 ANKRD26 NUF2 DEK MRPL42 ECSCR CITED2 TMIGD2 LARS1 SRSF6 STK17A UQCRFS1 UCP2 BHLHE40 COMMD3 PA2G4 SRP19 RPL36A TXN RAB25 RAB7B IL17RA TMEM38A PSMD3 COX7A1 NCAPD3 ATP5MK PPP3CA UBA2 EVI2A FSTL1 CD74 DBNL RPL27A PTP4A2 RAC1 UBE2E3 VCL POLR2G CD302 SNRPD2 TP53INP1 RPS10 MRPL17 SIT1 ORC6 GPI RNASEH2C CLU H2AC17 EIF5 GIMAP1 STMN1 RWDD4 COX4I1 CCT3 RPL13 IFT43 BUB1B TTC39C SNX9 PEBP1 TUBA1C IFNGR1 LDHB SGK3 HDAC2 GRK3 HDDC2 PON2 ZNHIT3 CD38 PTPRE DDX5 ALYREF DAAM1 MTPN CRYBB1 ATG12 PNRC1 SERF2 SH3BGRL CD14 DENND11 RPA3 MRPL27 CELA1 UBL4A RGS18 CST3 UBE2T HSP90AB1 NDUFB10 TNFRSF18 LSM5 CCL4L1 TST SPINT2 PDIA6 DHX36 EMD EML4 PDCD10 NDUFB5 TARDBP C1D PTGER4 SMIM14 RBM8A SRM GPR84 NSA2 CASP8AP2 SDF2L1 DENR NDUFAB1 CLCC1 MAML2 MGST3 CD180 RPS3 RTF1 RPSA RPS8 CXCR4 RGCC PCCA CHD6 RPS7 CCNB1 CACYBP LY75 CYTH4 GNG5 FNBP1L EVA1B EPSTI1 B2M TNS3 SDHC ALKBH7 RAD21 ELOB CNTRL MRPL12 CNN3 BEX3 SPCS1 WASF2 TPR LSP1 PGLS LBP KRTCAP2 RBM4 UQCC3 SELENOF PTTG1IP JAG1 XBP1 PLD4 TCEA3 TXNDC5 ARF1 PABPN1 PHF14 ATP6V1F TGS1 MND1 FXYD6 POLR1D JPT1 SEC61A1 MOGAT2 CD3G GGACT BCL11A RPS11 TSTD1 PDLIM4 ETFB ITCH MMP9 RNPEPL1 VAT1 TOP2A PVALB SARAF HINT1 AKAP9 COX14 H2AJ RTKN2 H2AC13 SEC62 CDC42SE1 CD27 CHM CDKN2AIP XRN2 EDF1 ATP5MC3 PCLAF UBE4A PPP1R16B HP1BP3 ACP5 SGPP1 CMC2 SPNS1 TGFBR1 COX6A1 INKA1 RAF1 HAUS3 CDK1 TTLL1 SVIP REEP3 CTLA4 AIG1 CPNE8 HSPA5 TOMM7 VAMP5 MRE11 WAS TPGS1 RNASEK FABP3 PTGS2 DMAC1 ARPP21 CDCA8 LMAN1 FKBP3 SOD1 UQCRH SLC16A1 NCF1 ORMDL1 ANO6 SELENOS SELL NDUFA11 NIFK PPIH FIS1 LNPEP ZC3H11A CKS2 CD200R1L ANXA1 SNRNP70 H2AZ2 GPM6B ARHGEF2 TKT ETAA1 SFT2D1 AGTRAP RALBP1 HLA-DMA PRELID1 CHCHD2 SEC61G HACD4 PAIP2 OGA FAS DEF6 RAB30 LRRC59 MYO1F LCP2 MZB1 LTB4R HOPX GINS2 TREM2 FKBP14 ITGA4 SLA2 LTB PLAC8 SOX4 FCHSD2 PSMB4 RPL18A KMT2A NEK7 HLA-DOB RPS12 CDK2AP1 CD68 TGFB1 MEFV PSME2 UBE2D3 RFTN1 CHURC1 TLR7 TUBB2A RHOF ATP6V0E1 CALML4 SAG PACSIN3 CTDSP2 SERPINB6 TRIP11 SRP9 SPC25 SYPL1 DBF4 LYSMD2 EVL FAF1 BCL2A1 SELPLG BTK KIF11 SUPT7L SF3B6 GLMN SKP1 RPL31 PPP3CC YJEFN3 CCR1 FBXL14 PSENEN RAB37 ST8SIA4 RPS13 RPL22 ANP32E DCK ARHGDIB COX7A2L NDUFB7 NENF HSP90B1 RMI2 DUT STK26 RAB8B NOTCH1 PTPN22 RPLP0 C1QTNF12 UPP1 AMIGO3 STX11 SYF2 NDUFB4 LRRC25 SELENOT ZBED5 NVL OASL CRLF2 SLC5A6 FCER2 ISG15 TIMP2 CHP2 CENPW EXOC3L4 CRIP1 PTGR1 LRCH4 ASH1L BATF3 RBM33 CD247 GDI2 MSI2 LAP3 CLEC7A RBM38 GIMAP4 CAMP CARD19 SS18L2 TIMP1 HIVEP3 HCAR2 NUCKS1 SAMD9 TMEM123 SIGLEC5 CD3D SWAP70 RPS2 PRKCB GRB2 GCDH TMEM50A BCAP31 SRP14 TRAT1 ITK RPL7A ETS1 PGD RGS1 CXCR1 LLPH ATP5IF1 SVIL PSMB8 CUL9 PIP4K2A MRPL40 TCF7 CLEC4E SOD2 CD164 SPATS2 MRFAP1 PLAAT3 TXNDC17 GADD45GIP1 THEM5 SELENOP H3C13 CSK PHGDH RPS27L RPL23A PRR15 BCL7C RPL5 DBN1 FAM89B SMAP2
Column: ACEL-20-e13477-s003.xlsx-Markers_NMR_Thy_LN-gene
Caption: and mice both featured similar sized lymphocytes and largely absent myeloid cell fractions (Figure **S2**)  Table S1  Click here for additional data file

Paper: PMC8520710
